Paper: PMC2375115
Gene lists read by software from the paper's tables and supplementary files (Rummagene). Names were converted to human gene symbols, whatever the organism studied; row order is not kept.

Column: pgen.1000080.s005.xls-TOP200-Unnamed_2
Caption: (Figure 3B and 3D). The top 200 genes are listed in Tables S2, S3, **S4**  The top 200 significant genes from the comparison of BRCA2 Missense vs BRCAX without an LCS.(0.06 MB XLS)  Click here for additional data file
Genes (128): SPINT1 ZNF558 MAN2C1 RAB11FIP2 DIDO1 ST3GAL4 ENO2 YAP1 PRX HLTF FBXW7 TADA3 PTPRC CSNK2A1 ZCCHC14 CCR10 SRRM2 TMC6 PIP4P1 POFUT2 GAS7 SLC25A37 MMRN2 TPSD1 UIMC1 LASP1 UCN MOB1A LIPE DDB2 VAT1 INPP5E COX16 PRRC2C ZNF526 NOD1 PCBD2 HBS1L LONP1 LTBP4 OGT MADD NREP PTPN23 SLC4A2 SP1 IQGAP3 SYTL1 ZNF607 ARRDC1 DENND4C TRAPPC2 CNTROB GALNT12 KAT6A MARF1 GAPDH PPP2R2A SSX3 RAD18 SEC31B HLA-DQA1 BCL2 DGKH IFIT3 PFKP ZMYM2 DDX17 RAC2 HCFC1R1 TXNIP CYP2J2 RNPEPL1 OSBPL7 CYP2D6 RAB5C ZBTB4 SSH2 MSH5 ZNF337 EEF2 RFX1 NLGN4Y ZNF318 POU2AF1 HES6 DNASE1L3 NAGLU CDK5RAP2 THOC2 BRAF STRN4 SON RNF24 ARAP1 TNPO1 INHBA ZNF222 SERTAD2 ZMYND8 REPIN1 ZNF226 PCBP4 CCNB1IP1 SPAG9 SNRNP48 CCNE1 RARA IRF2BP2 SMARCC2 ADPGK STK3 ERCC5 DAZAP1 SAMD4A EPS15L1 FAM156A NISCH TRAF5 SCAPER BLTP1 PDE7A LMAN1L PLAAT2 TCIRG1 IPCEF1 MME SLC26A6

Column: pgen.1000080.s004.xls-TOP200-Unnamed_2
Caption: restriction (Figure 3B and 3D). The top 200 genes are listed in Tables S2, **S3**  The top 200 significant genes from the comparison of BRCA1 Truncating vs BRCAX without an LCS.(0.05 MB XLS)  Click here for additional data file
Genes (114): AFG2B BAIAP2 PSMC6 SDHD DYNC1I2 THAP1 TBCE VBP1 DYNLRB1 NAPA PCM1 CCNK ELAC2 ZNF410 PKD1L2 ZFR IFI6 API5 RMND1 DCLRE1C TP73 MCFD2 PRLHR BST2 MSH5 CTNNBL1 MUC3B PPP2R5E ORC3 EXT1 MORF4L2 PHTF1 POLR3F PSMB9 RARS1 SLCO1A2 NPC2 ZNF239 POLR2J PHOSPHO1 MFAP4 LRRFIP1 ASCC3 KDR USH2A NDUFS7 BFAR FOSL1 ADRB2 COPS4 NPR1 CHIC2 EMSY GABRR1 CCL14 DHX16 MLLT1 PNPLA4 PLPPR2 FTSJ1 UTF1 MLH1 HSDL2 GNAS GNL2 ELP5 MAGED1 LYAR TNFRSF13B LILRA4 NUP133 CSE1L PLAAT2 CD79A PIGA FXYD7 COPB1 UTP14A DYNLT3 CISH POLDIP2 ISG20 USH1G SMR3A KRT15 TNFAIP8 TRIM3 PIGW PAPPA2 OLIG3 ZNF426 TBK1 DBN1 BCR UCN3 SMYD2 MYH14 UBE2V2 DHX15 CCNT2 HNRNPF C19orf12 HIPK4 ASH2L PODN TIMMDC1 VN1R2 PRPSAP2 RPP21 ZNF394 ZNF408 NFYA WDR46 ANAPC4

Column: pgen.1000080.s003.xls-TOP200-Unnamed_2
Caption: passed the restriction (Figure 3B and 3D). The top 200 genes are listed in **Tables S2**  The top 200 significant genes from the comparison of BRCA1 Missense vs BRCAX without an LCS.(0.05 MB XLS)  Click here for additional data file
Genes (114): SNX20 MBTD1 TAF6L SSU72 MYDGF UBE2F FAM174C STAG2 BCL2L2 PSMB7 GATA5 KIDINS220 TMEM11 AHSP RASA4 IVNS1ABP NONO HLA-DMA ASCC3 RGS20 OPA1 DROSHA NT5DC1 CEP104 FAM50A ST13 DYNC1I2 SEPTIN2 ZNF195 IL12RB1 TSPAN4 ZNF551 FGG XRN2 PRKRA NCBP2 TOMM20 BFAR GORASP2 NKRF SIL1 MRPS12 ERCC8 APLP1 LAMTOR3 FEM1B SEZ6L SMYD2 PIP4P1 CINP TPM1 VPS72 ATP6V0B RPA1 CATSPERB TNFAIP2 NDUFV1 NDUFS7 POLG2 MRPL37 ID4 SLC39A3 CIB1 ADGRG4 SCAMP3 VAMP8 PIK3CD GALK1 NPR1 LDHA SCYL1 GET1 RAD21 FMO1 SORT1 CCR10 PANK2 COL7A1 FAM209A GRPEL1 CLEC11A ZXDA RAP2B RAP1A WDR46 MAP3K5 ECD CENPC RHOT1 HLA-DRB1 UCN2 SPINT1 CHMP4A CDC37L1 TSSC4 XRCC4 BSPRY ARHGAP15 LYPD2 MPHOSPH9 CDK5 PRLHR ST3GAL2 UCN3 SYNE3 PHKB SRSF10 COG7 ZNF274 TBK1 AKR1A1 CARD16 CMTM7 RRP8
